Paper: PMC4170623
Source: Rummagene, which extracts columns of genes from supplementary tables. Genes are given as human symbols even where the study used another organism, and not in the table's order.

Column: oncotarget-05-5651.pdf-1-Class_HDACs
Genes (5): HDAC9, HDAC7, HDAC1, HDAC8, HDAC4
